Paper: PMC5826887
Source: Rummagene, which extracts columns of genes from supplementary tables. Genes are given as human symbols even where the study used another organism, and not in the table's order.

Column: v1.xml-Table_1-Gene_symbol
Genes (65): ACHE APOA1 APOE AQP4 BMP2 BMP4 BMPR1B BMPR2 CCN2 CHAT CHRDL1 CRABP1 DBH DRD1 DRD2 EGR1 FGF1 FGF10 FGFR2 FOS GCG GJA1 GRM5 HIF1A IGF1 IGF2 IGF2R IL18 IL1B KCNJ2 KDR LIPG LRP2 MMP2 NOS1 NPY NRG1 NTS NYX OPN4 P2RY1 PCSK1 PENK PER2 RARB RASGRF1 RLBP1 RPE65 RXRB SERPINF1 SLC18A2 SLC1A6 SOSTDC1 SST SSTR2 STX2 TAC1 TGFB1 TGFB2 TH TYR TYRP1 VEGFD VIP VIPR1
